Paper: PMC8434686
Gene lists read by software from the paper's tables and supplementary files (Rummagene). Names were converted to human gene symbols, whatever the organism studied; row order is not kept.

Column: main.nxml--Function_set
Caption: the evaluation. Summary of the statistics of the six GEP models is given in **Table 5**  The statistical performances of the GEP models in error and R2RRSEF1F2F3F4F5F6F7
Genes (5): F5, F7, ATP5PF, F2, F3
